Paper: PMC4932840
Gene lists read by software from the paper's tables and supplementary files (Rummagene). Names were converted to human gene symbols, whatever the organism studied; row order is not kept.

Column: v1.xml-Table_2-Gene_name
Genes (43): GPI, PRDX6, MYH9, TGFBI, MDH2, ACTN1, PGK1, F13A1, P4HB, FBLN5, CFB, HSPB1, POSTN, PDIA3, EIF5A, LDHA, CKB, LAMP1, MUC5B, LTF, BGN, TAGLN2, A2M, PGAM1, PDIA6, TLN1, HNRNPU, THBS1, CP, SERPINH1, HNRNPF, HNRNPK, LGALS3BP, EEF2, HSPA5, CAP1, YWHAG, MYH11, PDIA4, CCT5, HSPG2, ARF1, PGD
